Paper: PMC13753672 (part 33 of 61)
Source: Rummagene, which extracts columns of genes from supplementary tables. Genes are given as human symbols even where the study used another organism, and not in the table's order.

Column: PTR-40-6154-s001.xlsx-Sheet1-Unnamed_89
Genes (1030): CCDC18, TPM4, AGBL3, COMP, IKZF2, TUBB3, KHNYN, DLX1, DLK1, SCN2A, ARMCX4, MYO1A, SAPCD2, CLCF1, ARHGAP19, CPAP, GBP4, CCAR1, EEIG2, GPC4, ZNF414, NCALD, NCKAP5, CCDC148, MX1, GPHA2, LBH, TBXA2R, ARSJ, MXD3, TAGLN, DENND2D, RWDD3, GPC6, TRIM17, KIRREL3, AIF1, CCDC66, ARHGAP5, DDX60, SLFN5, CENPE, TEK, SYT12, RBP2, CD46, SYT13, S100A11, CELF3, KIF4A, GEN1, MZF1, CREB5, PRICKLE3, NKTR, PCDHGB4, NLRP2, SELENOW, BMAL2, YY2, TNFAIP6, RADIL, RGS8, SLC39A13, IZUMO4, CCDC74A, RASSF2, SH3KBP1, COL5A3, LDB3, H3C14, BRCA2, COL2A1, KLK14, CDC25C, HOXD4, H2AX, ARMC2, UBE2C, BUB1, PYROXD2, ODF2L, TPM1, GNGT2, WNT6, SPRY1, TOP1, NCAM1, TMSB10, RGS5, LCTL, PHYHIPL, MYCBP, AQP1, CLEC2D, GLT8D2, FNDC1, DZIP3, DLGAP5, PGGT1B, AQP5, CENPC, NOVA2, CCDC77, F8, LRRC75B, LRRC17, ARNT2, H4C11, GLI1, MX2, ARHGAP26, PIBF1, ITIH2, LAMB3, TNFRSF18, LRRIQ3, ITGB4, KLF12, H4C9, PKN3, KRT13, RBMS3, F5, CXCL17, PKP1, NHSL2, DCHS2, COL3A1, ABLIM1, EFHC1, LRRC55, SHROOM3, AXDND1, CLASRP, CDK3, TDRKH, PIEZO2, H2AC6, CCDC8, MYL9, ATP6V1G2, HCN3, RBM25, TROAP, SOX11, CATIP, GARIN1B, TGFBR3L, DCN, ADM, SCRN1, RUBCNL, TIMP3, ALDOC, CASP4, CD24, NUF2, ANO1, DOK2, NDC80, PPP3CA, TUBB2A, NRM, WT1, APOL6, FAR1, KTN1, PAPPA2, KCNIP3, PDE8A, MAPK11, UPF2, HTRA4, SPATA24, TBX15, CCDC82, CALHM5, FOXO6, SSB, PRR11, NPR3, ECE2, TRIM69, ADAMTS16, ID3, GALNT18, CKAP2L, ZFR2, TMEM86B, SH2D3C, CENPQ, CDCA3, PPP1R1B, SPATA1, SPAG1, LAMB2, ITGA1, GRIN3A, ADAMTS1, PCDH19, FMOD, USP18, ANKRD55, MMP9, SKA1, SHANK2, SH3TC2, PAK1, GPR137C, PIWIL2, CARD10, PNN, ALOX5AP, CBLN3, GRAMD1C, SMC4, ATP1B2, TTYH1, CLIP1, GLDC, KRT83, MTSS1, TPR, SLC25A47, CCDC116, ADAMTS6, SDR39U1, WNT4, DGKA, RB1CC1, JAK3, LRP2, BACH2, CEP290, CNTRL, CENPH, ECT2, LXN, TPPP3, HEY1, TRPM6, PCDH18, TRABD2B, DDO, SPACA6, SLC7A3, SGO1, DEK, CENPA, DLC1, REEP1, HOXC13, ZFP57, WNT10B, MSH5, LUC7L3, COL11A1, LAG3, SLC12A5, LRP2BP, MAMDC4, SOX9, TMEM191C, ADGRE5, CCDC141, UPF3B, SNAI2, PDCD4, BCL11B, TBX6, CISH, SORCS1, ALDH1L2, AOC2, SPA17, IFT74, DIAPH3, H2BC6, C4B, SMPD3, GPR88, SNED1, CELF5, MUC2, ZMAT1, FGF2, H2BC18, TSPAN32, HOOK1, MAP1B, AFAP1L2, TNMD, IL18, SPHK1, MAPK12, H2AC18, PLEKHN1, FBXO5, RTL1, ZUP1, MCUB, CSF2, SYCP1, MAPK8IP3, SLC1A3, ROCK1, IL6, DNAH10, NCAPG, ARID4B, PDE4B, SEPTIN7, CCDC34, SUSD2, CEP83, H4C14, ZCCHC18, OSR1, ATRX, SEMA4G, SEMA3C, TPM2, TNC, ARHGAP18, BCORL1, VCAN, PLK1, C4A, RGS11, MUTYH, PSD4, MFAP5, NIBAN1, RAD54B, TRO, SFRP2, SPIRE2, ANKRD26, MUC1, PARPBP, CCDC62, SLC35G2, OAS2, CWC22, SFMBT2, KNTC1, PEG10, HOXD3, GPER1, LCA5L, ANKRD13D, RNF207, ID1, PRSS22, EBF1, PLEKHA4, NOX4, PCDHGB6, SEMA6A, HES1, ABCG4, ASPM, EGR1, VDR, CSRP1, MAP3K14, ARHGAP29, OSR2, KYAT3, ADGRG6, CLMN, GRIA1, SPON1, GLCCI1, FAM124A, CRIP1, COL6A5, EFCAB11, CLDN19, KIF20B, KIF11, RSRP1, GABBR1, EGFL8, ESF1, PRP4K, ISM1, H3C4, WDR72, MT-ND6, PROKR1, HMMR, RBP1, ANKLE1, TLE2, GCC2, BAAT, BRCC3, CCDC88A, NFIA, LGALS2, POLN, RASGRP3, LUC7L2, KIF22, CALML4, CERS4, FAM169A, KIF21B, MKI67, UVSSA, STAC3, MAP2, PCM1, GNB4, SPRR1A, ATP2B4, RBMX, RASL11A, IMPG2, IFITM1, SYN3, PIPOX, ID2, SUGP2, ZKSCAN2, IQGAP3, GBP2, CUL9, MEGF6, PCDHGA4, LPAR4, BOD1L1, MND1, S100A10, EFCAB3, PROB1, TINCR, ACTA2, PTGER1, GREM2, MASTL, RGS16, BBOF1, GLP2R, TSC22D2, LRRC4C, SYNM, ODAD1, KCTD9, PIMREG, PDZD7, E2F7, PPL, GJB5, TEX9, LNX1, THOC2, KIF5A, CHRD, NEIL3, CNTD1, CD248, THSD7A, IGF2, SOCS2, CCNB2, TBC1D31, SPATA33, PLA2G4C, ZFP62, APOH, RNASE10, ESCO1, AKNAD1, DEPDC1, REXO2, PRX, AK5, RESF1, CCDC191, PAX8, GPR162, KLHDC8B, CPT1B, GBP7, CCDC112, SYNE4, WFDC12, SEC62, FES, SGCD, CFAP36, S1PR1, MTERF2, LRRC71, HOXA2, PSMB9, CCNA2, CYP2S1, OFD1, RAC3, LGI4, ABCA4, H2AC11, NEB, H4C1, RYR1, PHIP, SMC2, TUBB2B, EBF3, GGT7, DNASE1L2, DEPDC1B, CDCA2, SMC6, PCLAF, FAM193B, KIF18A, KMT5C, ATXN7L1, CENPK, PRC1, H2BC9, CCL11, AMOTL2, KCNRG, RBBP6, SLC43A1, FERMT3, PKIA, SLA2, CCNB1, SACK1D, PTX3, MLF1, PLCB4, NPPB, SAMD5, TMEM184A, MNS1, GLIPR1, COL4A5, CFAP100, G2E3, APLN, EIF5B, DUSP8, CDC20, CD72, CAV1, EFNB1, FAM131B, PRR18, HACD4, CNTLN, RBIS, MASP2, AOC3, CDO1, BORA, ARHGEF15, SPON2, IL11, PRPF38B, ECM1, ANKRD35, IGF1, GALE, ELAVL3, NECAB3, CIT, CCDC17, SPC24, RAB30, SV2A, HECTD2, DNAI4, BIRC5, KRT15, RAD50, CCDC39, LSMEM2, S100A1, PRR22, RASGRF2, CENPT, SAT2, ANKRD1, TCEA2, TM6SF1, CEP295, CLN3, TMEM255A, SRSF5, THPO, ROCK2, PTN, UNC13C, ADRA1D, KIFC1, CORO2B, ARHGEF9, CCNL2, KNL1, DOK3, HNRNPH1, OPN1SW, SCAPER, MSS51, SOD3, MARCKS, FUT7, SMIM40, CENPF, ACTA1, LETM2, TIAM1, ADGRD1, SMC1A, STON2, ZFPM2, CKAP2, CIP2A, TRPV2, FAM161A, LMNB1, ATP2A3, RNFT2, HOXA3, IRF5, ANKRD16, PARP16, IGSF9, ADAMTS5, DQX1, YPEL4, SLC7A5, SAXO4, AP1S3, CKAP5, PLAC1, AIPL1, CARD6, NPFF, PREX2, CSRP2, FOXM1, GULP1, ADAM8, COL20A1, MATN4, AGER, TTK, ARID4A, ZWILCH, TRIM43B, RTN4RL2, RNF144B, ANKRD37, CHST3, MIIP, GABRE, ADAMTS12, FAM13C, CFAP69, FLRT2, EFCAB5, COXFA4L2, PIF1, FBN1, CLIP4, CDKN3, ZBTB42, IFITM5, LRRCC1, NR2F2, PYCR1, SMARCA1, CRIM1, NDRG1, AKAP9, PDE3B, NOD1, TMSB4X, TRIP11, KATNAL2, KCNK3, ASPN, NOTCH3, TRAF3IP3, ABCB11, ATAD5, MEDAG, GGT6, SAG, ABI3BP, EPHA4, FUZ, HMGB2, NRBP2, IFI44, LRCH2, SH3RF2, TSPAN2, PDE2A, GPR173, FUBP1, EEA1, INHBA, SEMA3F, H3C2, POLQ, COL5A2, NPC1L1, MAN2A1, SLC5A9, FLRT3, SEPTIN11, H1-3, GRB14, ESPL1, VAMP2, STARD10, TRPV1, SERPINE2, ADGRG1, NSD1, SNCG, TXNIP, NAALADL1, KIF23, CDSN, ANGPT1, CFP, BAHCC1, CEP55, FHL1, LGALS4, VEPH1, FST, CLCN1, ARGLU1, CYP46A1, H2BC8, CNIH2, RIPPLY1, SELENOH, GOLGB1, DGKI, CCL20, FMN1, PCDHGC4, MAGI3, ATP7B, GBP3, FADS3, TTC14, NEGR1, CFAP210, ADAM33, SYNGR4, GPR85, PLEKHG4, ZFC3H1, MPHOSPH10, SASS6, RINL, NEXN, CARMIL2, CEP70, CAPRIN2, PLCB1, KAZALD1, ECM2, REV3L, FXYD3, ITIH4, SLIT2, CAPS2, RNPC3, CAPNS2, ADRA2A, ZC3H7A, TAF1D, L1CAM, MPHOSPH8, EMC9, COX6A2, ERICH3, CLDN9, PDE1C, RBBP8, AMT, SERPING1, NSRP1, DNAI7, ACKR5, RAB36, SPOCK2, NUP210L, PNISR, PRUNE2, KCNN3, CLU, TSSK4, CARNS1, SMOC2, CDHR1, HAS1, DUSP5, MBNL2, KIF14, CWF19L2, ADAMTSL4, LENG8, RIF1, FAT4, RACGAP1, CD34, ZAN, CREBZF, ADAMTS9, GLIS2, ARHGAP33, PAPOLB, PPP1R3C, ANLN, MRAS, RCCD1, SCN7A, TPX2, LMTK3, ARHGAP11A, P4HA3, CNGA2, SLC27A3, ITGA11, SCLT1, PRSS27, SPDYA, SHCBP1, B3GNT4, CKLF, CLCN2, FBLN5, PCYT1B, LY6D, TSTD1, SORBS2, PI16, SAMD9L, DPF1, PALM3, NEMF, MCAM, ULBP1, OVGP1, PITPNM3, PI15, GDPD3, EDN1, CPEB1, HAS2, FAM135B, FHL2, CERCAM, NIPBL, HGF, HERC3, FAM114A1, TRIM71, HMGN5, CEP162, MIS18BP1, CEP72, ECSCR, TSLP, FBXO48, OGT, CREB3L1, WDR38, ATOH8, PERM1, SLTM, ACTN3, CLSPN, OGN, SFXN2, DRP2, CASP8AP2, GSTT1, SEC31B, S100A7A, PGBD1, FILIP1L, NPNT, RBM26, ITGA2B, TCEA3, CAV2, GRPR, JAG1, TFAP2A, H2BC13, TM6SF2, NTRK3, HAUS3, DNHD1, ACTG2, ZMYND15, RPGR, H2BC4, PLA2G4B, APOD, PKNOX2, NHS, ADAMTS14, SLC9A5, GAS2, ACOT11, ARHGAP4, COL9A3, HSF2BP, NUSAP1, FXYD1, ADAMTS10, TUBA1A, ANXA2, SERINC4, CEP112, CAMK1D, ZNF431, PRRX1, PHEX, CYB561, LFNG, LCAT, MFSD2B, DENND6B, ZBTB4, CACNA1G, KIF15, ZC2HC1A, MTX3, KIF20A, ANKRD12, H3C10, MYBL1, NFIB, GADD45G, CFAP251, ENOX1, PPOX, TERF1, INPP1, GPC3, THY1, PRND, SEC16B, RHBDL1, LTBP2, SMC3, AHR, DBT, FAM227A, CLEC11A, IL1RN, PSIP1, PWWP3B, PPFIA4, RBM20, CYP11B1, KRT19, TRDMT1, OAZ3, PPIG, ELMO3, SH2D5, BDP1, FER, PLXNA3, CALCRL, PNLDC1, GFRA2, FAM186A, HMGN3, COX20, DNAAF3, POPDC2, OMD, XAF1, CNGB1, STX1B, JARID2, VILL, KIF2C, SVEP1, SKIDA1, TIPE1, LARP7, TLR1, RGS2, COL28A1, H1-4, ANK3, AMIGO2, FLT3LG, MAP2K6, TACC3, HSP90B1, SPAG5, COL27A1, DHRS9, VIM, ARHGEF39, TRIM46, TSPYL4, ZNF292, LCA5, MTCP1, H1-2, MAP4K2, ESCO2, ZGRF1, EFCAB8, AKAP5, ARHGAP20

Column: PTR-40-6154-s001.xlsx-Sheet1-Unnamed_92
Genes (1993): ORMDL3, SDHAF1, BUD23, RACK1, PTTG1IP, TEX264, TMEM192, LAMP1, NUDC, PLB1, TSPAN5, PYCR2, CIB1, SLC29A2, HSCB, MROH1, B4GALT7, TMEM143, DCTD, RABEPK, TOMM5, SDF4, MAPKAPK2, LMTK2, RRP9, RNF220, RELT, FAF1, ELP5, KRT16, SDCBP2, ARL4C, RPS19, FUCA2, ZNHIT2, OASL, MRPL45, MEA1, RPS20, EIF4G1, COMMD4, DDX41, ZDHHC18, THAP4, HSPBAP1, RAMP3, ZPR1, H4C3, PLCB2, MIGA2, MRPL12, PPIE, FAM50A, CDC6, TRAPPC4, MMP10, ALDH18A1, CBS, MRPL43, RITA1, MED22, COQ6, TCOF1, PDSS2, ACSBG1, CDPF1, IL4I1, SLC20A1, UQCRQ, PALD1, PPP5C, UBE2R2, RPS8, TMEM256, EEPD1, RPUSD3, SF3B5, HEATR1, FIBCD1, KLF5, EIPR1, GPAA1, SPR, POLR1E, ATF3, ADCK1, TREML4, SPSB3, DUSP12, PRPSAP1, ADGRA3, TTYH2, USH1C, PNPLA2, CYTH4, CCL8, LRWD1, RPL13A, POLR2F, GSTO2, GNPDA1, RPL35A, GDF15, AUNIP, ABHD1, PPDPF, MTHFD2, FGFRL1, OGDHL, LRRC71, BRICD5, COMMD2, CDCA7, CFAP74, TWNK, CHID1, MYO16, KRTCAP2, EEF1G, UMPS, ARMC6, LAMTOR4, TMEM132A, GLS2, ALKBH2, GSTA5, MYDGF, TMEM147, RPS27L, PARD6A, PDXP, GALK1, HSD17B8, THOP1, MLX, ZSWIM1, CARS1, SIL1, VGF, PSMB5, PADI2, RHPN2, MRPL34, HAUS4, ELP1, IFRD1, COLEC11, RPS25, SLC25A38, FCSK, TMEM109, HINT1, DGKZ, DDRGK1, SLC25A15, TMEM141, RPL38, CTSA, TIMMDC1, SH2B2, SENP3, PABPC4, ASTN2, MRPS34, SERGEF, FTH1, PDIA4, UQCRFS1, SLC39A4, ELOF1, ABR, SLC6A9, GPAT3, DDIT3, RPAIN, MMP3, HSD17B10, DDX23, AATF, TARS2, CTSL, GLA, CSF1R, SRSF9, TRAPPC2L, SHKBP1, ZNRD2, PTGS1, SHQ1, CPSF4, CDC45, CHRND, GALM, GABARAPL2, AARS2, TMEM268, MYOM2, OPTN, SLC35B1, RPL7L1, MARK1, PRMT5, TMEM101, OSGIN1, METTL13, MRGPRE, DPH2, SMURF1, TINAGL1, PIN1, IL12RB1, MRPS27, CLNS1A, SMYD5, PCNA, TOP1MT, MRPL22, SIN3B, DARS2, SMU1, ISCU, RRAGC, MTG2, NOA1, SNTA1, SRXN1, SNRNP35, POMP, NDUFB6, RSAD2, ZMYND19, UBA52, DHX8, SWSAP1, TAF6L, PSMC5, EIF2B5, ETV4, MEAK7, SEPHS2, SNRNP40, MRPL28, RCAN1, GTF2IRD1, FPGS, TXNRD3, MICU1, CCDC107, FBXO21, CD300A, EFTUD2, PFAS, CCT2, ALOXE3, GRHL1, MIEN1, LYSET, WDR18, ATP13A2, TMEM179, SNRNP25, SBK1, FSD1, L3MBTL2, TMEM120A, SLC8B1, CNPY3, FMC1, PSMD4, ATP6V1G1, B4GALNT3, CELSR1, PLBD2, GRPEL2, POLR2H, NKAIN1, KYAT1, RPS29, GNB1L, HACD3, PIAS4, LDLRAD3, BRI3, TNFAIP2, NIP7, KCTD13, CCNO, SCO2, CD300LB, TEX2, VPS26C, SF3B4, MTG1, POR, ORAI2, NYX, PLIN4, PLAUR, HOMER3, TNNT2, RHOBTB2, PSMG3, GNE, DDX39B, LTA, AVPI1, CCDC124, CNGA3, MRPL52, ARHGAP44, TMEM203, LGMN, H2BC12, MRPL36, DAGLB, GPN1, EPHA2, COA3, ADGRA1, SELENOH, WDR74, DPM3, OIT3, PSMD8, WDR89, EEF1A2, ATP6V0A2, MPV17L2, ACY1, TMEM171, GET3, PSMB6, TBCB, CEBPB, PTPRN, POP7, NELFCD, PITPNM1, RHOV, SDHB, RPP14, CLPP, SLX9, PWP2, UBE2G2, NAGPA, DPH3, EXOSC7, PSMG4, PCBD2, WDR45B, APRT, CSRNP2, PRR7, AARS1, RUVBL1, NUBP1, HAX1, RPS19BP1, KRT5, FHDC1, ITPA, ANKRD33B, PTP4A3, TIMM50, DHPS, IMPDH2, GADL1, SLC35F1, GNL1, SAMM50, RNH1, SIVA1, KLHDC4, NDUFB1, N4BP3, COPS6, RPL34, VDAC1, SLC43A3, NDUFS3, ADH5, SLC22A23, LRRC41, NOMO1, ELAC2, TRNP1, SLC10A3, BST2, THYN1, ADPRH, POLR2I, PHB1, RPL18, PSMD7, PROCR, PSME3, NUDCD3, GAR1, TBC1D2, APBA3, FXR2, TMEM158, SLC25A5, RNPS1, SRA1, LAPTM4B, NOP16, IFI30, SLC25A33, ALKBH7, TRMO, RAP1GAP, GEMIN7, STUB1, BCCIP, BCAR3, CSF2RB, ESYT1, GEMIN2, NEIL1, TMEFF1, NFATC2IP, MED18, ARIH2, TCF23, OBSCN, PGP, COMMD1, HK2, ANKMY1, PPP1R14B, DGAT2, CLPTM1, RBM15B, STK16, SUMF1, EEF1AKMT4, PEX11A, ABI3, EPDR1, PIM1, GRN, CGREF1, ZFPM1, GDE1, TP53, FAM174C, PLA2G12A, PREP, PTRH1, MAP2K2, NDUFA10, DGCR8, CD93, EIF4H, PRSS36, RBKS, TRIM62, CBR3, PPARGC1B, TBKBP1, ASPSCR1, AAR2, TEDC2, SNRPA1, FBXW4, PYCR3, GEMIN5, NOB1, NUP50, TRMT2A, NQO1, ACTL6A, SLC19A1, SRM, MRPL53, HMOX1, LRP8, ABCF3, OSER1, POLR2A, HMBS, COMMD5, SMYD1, PRMT3, TATDN2, DNAJA3, PSAT1, GTF2H5, MAFG, ZBTB17, PLIN2, TRIM36, EARS2, C1QBP, MCM7, ABCF2, PPP1R8, MMP11, TRIM28, ZNF394, RCE1, MRPS16, MCM5, CYP2U1, RPLP1, GPS1, DERPC, SLC46A1, LRP10, DERL1, PARK7, TNS4, TMED1, ERN1, ERH, TFPT, RPL36, URB1, DTYMK, POLR2G, CIART, NEURL2, RRP12, VPS51, TBL3, CAT, ABLIM2, NR2C2AP, SLC6A8, COA8, HDAC6, GSDME, PAQR3, SLC66A1, ATP5MG, TMEM14C, NOL6, ACSF3, MED8, ALDH9A1, RCC2, SPOUT1, GSTO1, RBFA, MRM2, NDUFB9, NCKIPSD, AKIRIN2, SMARCB1, SLC43A2, BDKRB1, TONSL, GRK2, CAVIN4, RPS7, STARD5, AQP9, TXNL4A, GPN2, BZW2, RETREG2, RND2, DNPH1, UPP1, PFDN2, NBL1, AP1S1, FMNL3, RPS6KA1, GRWD1, POLE4, PDF, RBBP4, BBLN, TDRP, SSTR5, TM2D3, MED29, AQP8, TBC1D16, ZC3HC1, NT5C, TBC1D17, ENDOG, ERCC1, SNX11, BRI3BP, ATP6V1B2, WDR46, PPAN, TMEM38B, RPN1, ATP1A1, POLR2C, LPO, TMEM150A, AMIGO1, ACADVL, ZBTB3, HDHD5, GSTA1, RNF183, NUP133, DCAF15, EXOSC5, RPS3, PITHD1, LRRC24, AMDHD2, ST14, NOP9, NDUFS8, BHLHE40, SNRPB, TAGAP, GART, CHCHD6, TACO1, VCP, BATF3, ARHGEF10L, GPN3, COPS9, WARS1, NKIRAS2, HSPH1, DNAAF2, POLDIP2, SURF2, SPTBN4, PRPS1, POLR1A, MRPS12, ATP5MC1, HTRA2, IL4R, EPS8, VAC14, LRRC14B, CTU2, CDH24, RHEBL1, RBM14, CD7, FDXR, TMEM121, SLC16A10, UVRAG, ABHD6, MTA2, RPS16, OTUD3, DPCD, UNC119, FKBP11, UAP1L1, BRME1, NLRP3, XPO5, MECR, BRF2, MAGOH, YJEFN3, HSD17B4, METTL22, TMEM160, CMTR2, ME1, MAD2L2, KRT76, ACTR5, ARFRP1, DCTN3, TGIF1, PCBP1, BAX, PRPF31, ECSIT, PLEKHO1, PTGES2, SCARB1, NPLOC4, TIGIT, EIF3B, RABAC1, EEFSEC, RPS21, NOP56, ASNS, TTC39C, PEPD, BAP1, NDUFC2, PDLIM1, GTF3A, NTMT1, HAVCR2, MOCOS, RAB3IP, ICA1, AARSD1, EMG1, SGF29, CREB3L3, TBCD, CTDP1, FNIP2, TGM3, TAF10, MGAT4B, COX5A, COX4I1, SLC35E4, DRC9, FASTKD4, AFG3L2, CYP1A1, SDF2L1, TRNAU1AP, MIF, PIK3R5, STBD1, NFKBID, COA7, WRAP53, ALYREF, ATP5PD, RIOX1, NUDT8, ASIC1, CTU1, GRTP1, H3C13, PHGDH, SLC39A6, NXPH4, ASF1B, WDR81, SQSTM1, S100A3, IRS2, TOR2A, RPS11, PRPF19, OLFM1, CCNE1, CLPB, CCDC24, LZTS1, GPATCH3, TAMALIN, ENOPH1, VPS25, RECQL4, MARS1, H2AZ1, LRRC8D, GOT1, DYRK4, NEDD8, PLEKHM2, GTF2F2, MFSD2A, PWP1, UFSP1, RIOX2, POLR1B, NSUN5, PDCD11, IMPA2, SLC40A1, TMEM11, DPP7, VCF1, SAYSD1, MTRR, SLC5A6, MCAT, NAV2, POLR3H, IER3, AKR1A1, XAB2, AVIL, SMG8, INSYN1, LETM1, GAREM2, UQCC2, MRPL10, EIF5A, SETD6, MSANTD3, LONP1, NUBP2, SNRPD2, DNAAF5, CTH, ATP1B3, ESRRA, CHAF1A, RPLP2, CNDP2, VPS18, ABCF1, GSTM1, ZC3H12D, FEN1, BOD1, IL1A, MTX1, MAFF, IGFBP4, RTN2, ID1, RPL9, ASGR1, FANCE, TMEM208, MRPL38, THAP11, NDUFB8, PRKRIP1, SMYD3, ABHD11, ATP6V1F, PDE1B, NEU1, NME6, BLVRB, MORN1, ATF6B, LSM1, FBXL15, DDX39A, IPO4, DDIT4, NR2F6, EIF3I, YKT6, WRNIP1, SUPV3L1, IMP4, SMIM26, NMRAL1, PSPH, QRSL1, TOMM22, PANX1, OTUB1, DDT, SCAMP3, HS1BP3, FBXO2, BCAT1, GADD45A, PSMD2, TIGAR, WDR62, AAMP, PSMD3, ITPRIP, DNAJC11, ATP5F1B, LRRC42, NUP62, RRP36, COG8, KCNJ14, MFSD1, ESRRB, NSL1, FOSL1, CRY1, RAB34, FGF21, POLR2E, MFSD11, NFKBIL1, TUT1, GOT2, CYB5A, ATP6V1E1, PRMT1, MMP15, XYLB, TARBP1, RNF157, LZIC, NCBP1, STARD3NL, SMAD7, ATG14, DNMT3L, SURF6, HAGH, UBQLN4, LRRC73, MINDY1, SNX8, ARHGAP22, UXT, CISD1, TLCD2, PDE2A, MTFR1L, MRTO4, ENTPD6, POLR1D, RAD54L, ETHE1, INTS5, SLC35E3, MED27, GPRC5A, ARFGAP2, PCOLCE2, PSMD9, PTGS2, GDPD1, PRAM1, U2AF2, NXT1, ELP3, MYBL2, USP50, POLR2L, MRPS23, ITGB2, MIEF2, MUL1, PTDSS2, UFC1, PELO, MOCS1, MRPS6, MRPL16, RAB20, PGD, RPL19, THAP7, PIR, MRPL20, PARVB, DDX51, RASGEF1B, MSMP, TSEN2, PTGIR, CERS1, NDUFA2, ATP23, PNKP, CAD, AMPD3, ESD, ZFAND2A, NABP2, ATP6AP1, POLR3E, DUSP9, ALDH2, PHC2, CPNE9, GGA2, SNX15, PLK3, EEF1B2, TTF2, RPS6KA4, TFAP4, ANKRD66, POP5, UBOX5, ALPL, CD63, MRPL14, FDX2, RPL8, NDUFC1, EIF3G, NPC1, ANGEL1, WTIP, NME2, DBP, GAK, SPRING1, MRPL57, PARP1, EIF2D, AMPD2, TTC27, EXOG, GLMP, RXYLT1, TPGS1, RAE1, PPCS, CCDC86, TINF2, RFC5, WFIKKN2, GSTA4, NELFE, EIF4EBP1, TMEM248, NUP85, PRPF4, HEBP1, NPM3, HRAS, ADSL, GPT2, MED28, COMTD1, DNAJC12, CTSD, GADD45GIP1, RMP64, RPS27, SLC11A2, ZXDA, AP2S1, DEPDC7, CILK1, EXOSC2, POMT2, BIN1, C2CD2L, UBAC2, ZC3H10, ARL2, PMM1, TMEM238, NFKBIB, APEX1, GALNT11, SLC52A2, CDCP1, CTSB, GDNF, SIRAL1, PHOSPHO1, TRAPPC5, SLPI, CD68, PLET1, SORD, OTOG, ITGB7, SLC38A7, PSMC4, ALAD, TRMT1, UQCC1, NDUFA9, NGDN, GTF2H4, ETS2, TYRO3, CCDC22, FETUB, RMND5B, CUEDC2, GBA1, CADM4, RPS5, SF3B3, MRPS18B, FLCN, TRMT61B, PGM1, EIF3D, ORC1, TRIM63, RPS6KA2, AQP5, PEX14, KLHL21, CHTF18, B3GALT6, MAOA, SF3A2, CENPV, NUP188, RCC1, ADPRS, KCNJ12, HYOU1, NHP2, BOLA3, PPT2, PSMB1, TAF1C, RNASEK, PCID2, ADA, ZXDC, FGFBP1, USP20, SEMA7A, ALAS1, TMEM266, HSPBP1, NEURL3, CHPF2, ECI1, TOM1, PSMB7, RANGAP1, DDX18, SLC12A9, AOPEP, TOMM40L, FAM221B, PMF1, RPS23, GNPAT, ADI1, FBXO6, VPS16, PAK1IP1, WDR73, GRINA, NDUFV1, ALS2CL, MCTS2, SLC48A1, TAF5L, LOXL4, PRDX5, RND1, SLC1A4, INIP, MON1A, ATG4B, PSMB3, ARPC5L, RUSC2, ABHD17A, RETSAT, ANGPTL6, SLC22A4, PLEKHB2, MRPS18A, RAD1, HMGA1, PGAM5, WDR54, MREG, PACC1, SUDS3, GUSB, POC1A, NAT10, ARV1, RUVBL2, MAMDC2, WDR4, H4C8, CFAP298, EEF1D, SERP2, DHRS3, EDF1, AFG2B, STEAP1, ADRM1, MRPL46, SLC12A8, ABCC2, CCRL2, TIMM13, INTS11, VARS1, ATP6V0D1, FBL, GTPBP6, EID2, H2AJ, FAM216A, GRPEL1, CLUH, NDUFA11, SPRYD4, MRPS30, TAMM41, MAP2K3, TEDC1, PIP4K2C, MCRIP2, AHSA1, INSL6, RHBDD1, PDCD2, ETV5, LAP3, SLC41A3, BOLA2, TALDO1, TMEM222, ZDHHC14, CBR1, CREB3, TRAIP, TXN2, CCNQ, NT5DC2, LMF1, CALR, AAAS, P2RY2, ABCB6, XPNPEP1, IFRD2, NECTIN2, MDH2, SMYD4, NOC2L, DRAP1, CREG1, TSEN54, OAZ1, ATF4, SAP30L, RPL37A, KLK9, TAFA5, SLC19A2, CMSS1, ALG3, GPC1, SH3TC1, PSMA5, SOD1, GABARAPL1, EMC8, HSPA14, TOR1A, HPDL, RCL1, CFAP161, ERCC8, OXNAD1, NEDD4L, NT5DC3, NRXN2, RAB43, TMEM185B, COASY, ATIC, LIPT2, VAT1, NAT9, THEM6, CNBD2, PRKAR1B, NDUFS7, CLN8, FOXF2, AKAP3, DIPK1B, HOOK2, EXOSC4, RAB31, GET4, NSUN2, SSRP1, ALLC, KCNAB2, TMX2, SLC25A19, CHD1L, RASSF5, KLC2, CFAP77, ECD, MYOM3, TRIM27, PSMD11, DDX27, SAT1, RABGGTA, AVEN, YIPF1, PLPP2, CD72, SLC2A8, RNF187, BDKRB2, MRPL3, DDX28, ATP6V1H, RAD51, NDUFA7, BLOC1S2, TMEM202, ABCC4, XPC, NDUFA8, BYSL, REPIN1, GTPBP3, FAM53A, FARSA, PUS1, MYBBP1A, HAUS8, PSMD5, AWAT2, PITPNM2, UNC5B, NAGLU, NUBPL, ASB6, GSTA2, PAM16, TMEM205, GSS, MLYCD, CARD14, SLC17A5, TMEM161A, RTCA, ADSS1, DUSP28, MRPS24, PPP1R15A, AUP1, ZSWIM7, ENTPD5, WRAP73, HYAL2, CCT3, PPA1, MTARC2, NDUFS2, SLC25A26, HILPDA, SLC66A2, QTRT1, NT5M, ASGR2, RFC3, SMCO4, UBC, OGDH, LSM7, PHF5A, ZFTRAF1, MFSD12, RFLNB, ACAA2, GNS, SLC39A11, THOC5, SLC4A8, ATP6V0E2, COG1, NOP2, TNFRSF12A, DCTPP1, CHCHD2, POLRMT, JAGN1, QDPR, MCM3, QPCTL, BID, PDXK, TAF12, CCDC40, LRP4, MED17, SEC13, SART3, SPAG4, CCT5, CIAPIN1, TSPAN33, NDUFAF5, VPS11, GLUL, BPNT1, CALR3, DUT, OGG1, RPL32, COX14, CRYAB, COX6A2, LRRC61, MICOS10, TRIM45, KRT8, DNAH6, HEXA, ALG2, GBE1, PARN, SPNS1, POLA2, FARS2, TRMT6, HGSNAT, GATA4, CHPF, PPM1F, SELP, UBE2J2, LIPA, CNPY2, KRT17, GCLC, COX6B1, PEX6, PNPO, TRAPPC10, TWIST2, GPAT4, DUS2, WDR25, SAC3D1, USP5, XDH, SSNA1, NOLC1, PRSS16, PRUNE1, CTSZ, MTLN, ANGPTL2, EIF2B4, NGRN, CGAS, CHMP1A, FUCA1, WIPI2, KDSR, CHEK2, SNF8, TUBA4A, BLOC1S4, ABCC1, ID3, GCLM, PPIL1, RNF121, GNPTG, MTCH2, SNU13, CHCHD1, WDR36, FRAT2, HFE, GON7, TEAD4, TMC6, SLC61A1, EIF1AD, MOAP1, SEC23B, MRPL4, SHMT1, CTSW, MANBAL, SAE1, TNFRSF1B, RBM19, BPGM, GCDH, CYB5R1, ENKD1, DGCR6, LSM11, AAGAB, PPP2R1A, KCTD2, UBAP1, LGALS3, E2F1, IMMP2L, ABHD12, HSPE1, CYP26B1, TOMM20, HGH1, PPRC1, GLRX5, POLR3A, HARBI1, RPUSD2, DUSP4, KAT14, KAT8, ITK, PSMB4, EXTL1, LIF, TYMP, SLC25A1, SPG21, SLC25A39, UCK1, NPHS1, PEX16, AP2A1, PSMC3, ABHD8, VPS8, RNASEH2C, DUS1L, NUDT22, ERCC3, UHRF1, SQOR, MRPS7, NDUFB7, SLC20A2, ELOVL4, UQCRC1, LGR6, TRAF2, MEF2B, TUBG1, DET1, SLC2A1, WDR5, PPARD, SCRIB, MAD1L1, GSR, HMCES, PCSK4, GGCT, RPS14, GRHL2, PDCD2L, NOL10, LRRC59, VPS37B, RDM1, ARHGEF4, LRRC4B, GIPC2, PARL, HSD3B7, DNASE2, CDK2AP2, DHX34, ATP6V0C, FTL, GSTA3, SOAT2, CINP, KHK, RPL12, SERPINF2, EEIG1, CYC1, SRGAP1, IGHMBP2, CDSN, DOLK, GPX4, COX18, EIF4A3, DHRS13, KAT2A, TECTA, DRG1, HSPB8, MANF, ATP5ME, RANBP3, TSR3, HNRNPAB, DAP3, UTP25, COA6, RHOD, RPS12, MRPL58, HVCN1, KTI12, PSMC2, SLC6A19, NUDT19, WDR83OS, TPRA1, EIF1, NOP10, RAB5IF, FEM1A, NSMCE1, UNG, EDARADD, POLR1C, RTN4IP1, SRPRB, MCM10, ASRGL1, ALS2, FAIM2, MED24, PARS2, PRDX2, NDUFS6, GFER, GIT1, ATOX1, NIF3L1, EHD1, RAB33A, UBE2T, GCH1, LRRC47, RPL14, DTNBP1, KANSL2, SLC37A2, ST6GALNAC4, CHCHD4, TK1, SLC7A11, ATAD3A, ATP6V0B, UTP4, MRPL17, CD320, VMA12, CLCN7, BLOC1S3, MIPEP, NADSYN1, TMED9, PTGES, MVB12A, MMD, NIT2, SNX17, COX10, ATP13A4, SLC15A4, METRN, TMEM50B, ITGA7, KRT14, IMP3, RPA2, NDUFAF6, PEBP1, SMIM12, EPS8L2, PIGX, ACO2, VPS33A, NR1D1, SLC35F6, MYLK2, PARD6B, CCR7, SLC16A11, DDX31, POLD2, FNDC4, PIM3, ITGB1BP1, GSTP1, EIF6, F8A1, NME1, SLC11A1, COQ9, MTFP1, MRPL44, SMG5, ICMT, GPR137B, EXOSC1, B3GALT4, REEP6, CYSTM1, FITM2, SDHD, EPHX1, TIMM23, RNASEH2A, RDH13, CSRNP1, DGAT1, HROB, DDX56, FGFR3, TMUB1, GTPBP1, PUS7L, GRK6, DHRS7B, MRPL55, ATP9A, UBXN1, GCN1, LARS2, MUS81, ORAI1, MRPS28, ALPI, DUSP3, DNA2, MYD88, MYL6B, WDR55, MCOLN1, MRPL15, TPST2, ANKRD9, TSKU, GAA, SLC3A2, JOSD1, PRDX6, PRMT7, USP39, EPPK1, CDK9, FKBP5, VNN1, SLC25A28, DRG2, TANGO6, ALDH3A1, DNAJA4, CLPTM1L, SNAP47, MRPS11, DPH1, DNAJB11, YARS1, NUDT6, CDCA5, EFNA1, ABHD4, IL36G, BOP1, LEMD2, SERPINE1, MRI1, BNIP5, ATP5F1E, ITPRIPL2, ACOT2, BAMBI, SLC16A13, GORASP1, ME2, OXLD1, DHODH, DUSP2, NOC4L, CCDC51, TRIB3, TNFRSF21, HTATIP2, SCARB2, MPI, ISYNA1, UQCR10, SHMT2, SEC61B, ABT1, PECR, CAMKV, ATP8B3, COQ5, RANGRF, HTRA1, SRP68, MCRS1, U2AF1, MRM3, MRPL41, PSMA7, HMGCL, PSMG1, SUCLG1, AHCY, NR1I3, PSMD14, H3C11, HEMK1, RPP21, SCAND1, DGKD, RCOR2, RMI2, SRP14, NUP93, DHDDS, BCL2L15, TENT5C, RPL22L1, LRRC51, PA2G4, SMN1, NLE1, RAN, ODC1, HELQ, AMFR, GEMIN4, CERS2, PVR, SLCO4A1, RPA1, MOGS, ACOT13, NXPE3, RRN3, TRMT61A, RAB24, DOHH, DLGAP1, MCM2, EMILIN2, GLE1, CCDC181, SMYD2, ZNHIT3, DYRK3, NPHP4, WDR70, UROD, GALNS, HEXB, PSMD13, SLC1A7, TIMM22, NUDT16L1, H4C1, PPP1R12C, ACADL, EXO1, PES1, WDR93, ANAPC7, DDX54, CLBA1, ADCK5, TSEN15, BAG1, SLC35H1, BOLA1, SIRT3, CUTA, ALG1, ATG101, SORCS2, MRPS26, GPANK1, MCM6, GUK1, CEP78, STIP1, TIMELESS, SLC39A7, GALK2, COPRS, LEPROTL1, AGRP, WHAMM, TMEM201, NECTIN1, SLC16A1, LAYN, DCPS, NFS1, UTP23, SMOX, NUDT9, TMEM177, NUDT1, EPB41, PDZK1, RBM38, PHLDA1, TBC1D10A, FOCAD, ELFN1, NAPA, TCIRG1, CYFIP2, MRPS10, PFDN6, ACOX2, TRUB2, ATP8A2, CCT7, DEDD2, EMC6, CITED1, RENBP, TXNRD1, GDAP1L1, HMGCS2, GCSH, WFS1, HMGXB3, LMNB2, TTLL12, RRS1, RAD9A, TYW1, SLC45A3, SEMA3G, DHX30, TOMM40, HSDL1, POLR2J, NOL9, CSTB, PTPN22, VWF, PRDX1, WFDC3, MTHFD1, RPL39, SAAL1, RPS13, HIRA, PODXL, POLD1, STOML2, FOXRED1, TUFM, YRDC, TIMM8B, DHX37, EIF3F, RPP40, LIN37, SGSM3, TSFM, SLC26A6, RCC1L, FAM220A, RPLP0, CHAF1B, SUMF2, AEN, CNBP, ANKS1A, RNF7, RHOC, FKBP4, FBXL6, AIMP2, NDUFAB1, CCDC85B, KCTD19, UNC45A, CDK4, PUSL1, NHLRC3, SLC33A2, CPOX, COX7A2L, SGPL1, INO80B, MKS1, TDP1, RPL27, ATP5MC3, CRELD2, DTWD1, TLE1, MRPL2, XRCC6, RXRB, CHAC1, PPM1G, UBE2O, DYNLL2, PARD6G, TIMM10, CDT1, SYT7, AIP, CDC34, NGF
